Source: Rummagene, which extracts columns of genes from supplementary tables. Genes are given as human symbols even where the study used another organism, and not in the table's order.

Genes (138): ROBO3, FOS, ARL4C, SMARCD2, EGR1, RAC3, MFAP4, NPEPL1, CST3, TMCO6, FLRT3, ZNF428, BASP1, GINS4, ID2, PCOLCE, GAK, MYCL, COL6A1, CCDC57, TCF7, CIC, SEMA4C, CASP8, SLC19A1, MAP3K6, PLEKHA4, CTDP1, PABPC3, JAKMIP2, ST3GAL4, MAN1B1, SIGIRR, RNF24, OGFR, GREM2, QSOX1, NUMA1, PLA2G2A, ZBTB7B, CLEC10A, KLF2, EGR2, HACL2, TNFAIP2, JUNB, FKBP11, SPOCK1, CTNND2, CDON, TPBG, LDOC1, DPT, ARHGEF18, RGS2, CLEC11A, HR, ZNF580, CLCNKB, GLYAT, FBXL15, GDPD5, ARHGDIG, CDKN1A, SMAD7, MUC5B, NADK, DUSP1, MELTF, OSBPL7, TTYH1, KIAA0513, MYOF, PHLDA1, NANOG, ATP13A1, CRYBG2, IRAK1, FASN, RABEP2, NAV2, HK3, FANCA, MMP2, SPP1, FST, TNXB, SCNN1D, WNT5B, ZFP36, CCND1, CDT1, ID3, MCTP2, KRT5, ROR2, TMEM208, TMEM176A, TESPA1, RGS1, IER2, EHMT2, GRIK2, EDEM2, IRX5, ADAM8, ARC, COL6A2, CCDC88C, PTGS2, SLC4A2, COL8A2, OBSL1, TMEM35A, PRKD2, SOX4, GEM, PRUNE2, NR0B2, SH3BGRL3, SPON1, NR4A2, CTSG, SUN2, SLC2A10, TAF1C, LEP, AKR1A1, SELE, SLC25A10, NPDC1, GRAP2, AFF3, LIMK1, EZR, SPACA9, FOSB, PRX
Column: 13018_2024_5109_MOESM2_ESM.xlsx-Sheet1-SYMBOL

Genes (1609): ZNF219, TWIST2, ISX, E2F8, ZNF334, ZNF85, ZNF34, ZFP82, GMEB1, ZNF382, EEA1, ZNF565, MLXIPL, TCF20, E2F6, ZNF138, IRF3, MAFG, MTF2, ZNF813, ALX4, ZNF274, YY1, ZNF611, TEAD1, NFATC1, TEAD4, TBX10, AEBP2, NR2E3, EBF2, ZHX2, THAP7, ZNF99, THAP3, NFE2L1, FOXJ3, ZNF239, SIX4, FOXB2, TWIST1, ZNF619, ZNF583, PLSCR1, ZNF425, FOXN4, NCOA3, NEUROG1, ZNF135, ZBTB5, ZNF843, DR1, ZNF639, MYT1, ARNT, ZNF527, ZNF556, DPRX, ZNF326, MYOD1, SP140L, ZNF70, ZNF267, TET2, EBF1, ZNF423, HOXD3, ZNF727, ZNF211, MITF, ZNF467, SOX15, BATF, GSC2, MAZ, MYRFL, SMAD9, NR0B1, CPXCR1, ESRRG, FOXO4, ZNF17, DBX2, PITX1, MXI1, SIM1, ANHX, BHLHA9, SKOR2, PRDM14, ZNF236, ZNF772, ZNF517, HMGA1, ARID5A, DUX4, HMG20A, ZNF713, HMGN3, ZNF655, NR4A3, ZNF883, OLIG3, IRX3, ZHX1, ZNF586, ZNF888, ZFP90, ZNF800, ZSCAN23, CENPX, ZNF404, PBX2, ISL1, ZNF587B, HOXD11, ZNF587, ZBED5, ZNF662, ZBED11, PRDM4, ZNF140, HOXB1, SPIC, KCNIP3, GPBP1, ETV5, ZNF461, ZNF296, GLI3, PLAGL2, HOXA4, DUXA, TBX21, NEUROG3, ZNF654, ZNF136, XPA, THAP2, TIGD2, THAP5, FOXP1, OSR1, ZBTB44, NFIC, ZNF609, FOXO6, ZNF20, ZNF324B, MAFK, NR1H3, PROP1, ZSCAN31, STAT5A, ZBTB8B, ZSCAN5C, ZNF91, EVX1, ZNF530, HBP1, PRRX2, FIZ1, SP3, ZNF148, HLX, MSX1, TAL2, DRGX, SIX5, RFX5, ZNF629, CBX2, ZNF570, ZNF23, OVOL1, DPF1, HOXC6, FOSL2, ZNF735, GATA3, ZNF480, SP8, FOXO1, CAMTA1, ZBTB47, ZNF597, ZNF273, CUX2, ZNF784, MAFA, ZNF281, BARHL1, ZNF567, RARA, KLF14, NFIB, HMGA2, IRF2, FOXK2, ZNF41, ZNF736, ZNF608, ZHX3, NR1D1, HSFX1, L3MBTL3, PBX1, FOXD4L4, MYRF, ZNF670, RELB, SALL1, GBX2, ZNF3, MYT1L, ZSCAN29, ZBTB38, ZMAT4, SCRT1, ZNF576, ZBTB32, TBX20, ZBTB45, MEF2A, PPARD, ZNF578, PRDM6, SREBF1, PBX4, ZNF391, MESP1, ZNF783, ATF3, ZNF19, TIGD3, ATF7, GBX1, ZNF799, ZNF689, ZNF229, THAP4, POU3F1, BATF3, POU6F1, FOSB, KAT7, ZNF519, TFAP2A, ZNF286A, ZNF189, LEF1, GCM2, ETV6, ZNF260, KMT2A, RHOXF2B, ZNF14, DLX3, IRF6, ZXDA, TP73, ASCL2, ATOH1, ZNF175, FOXJ1, LBX1, SP6, RORB, ZNF875, SIX1, FOXD4L6, ZNF747, ZNF292, HHEX, POU2F2, ZNF100, ZFP37, ZNF408, NFKB2, STAT6, ZKSCAN1, LHX9, LHX5, ZBTB21, HOXC11, ZBTB22, ZNF676, ZSCAN26, RELA, NR6A1, ZNF66, VAX1, DDIT3, FOSL1, ZNF845, KLF4, ZSCAN12, ZSCAN32, HNF1A, AHDC1, SOX3, ZNF669, TCF7, CDX2, ZNF705G, ZNF227, ZNF709, ZSCAN5A, GATA1, ZNF721, YBX1, PRDM8, NOTO, ZSCAN1, SOX14, ZNF785, TRERF1, ZNF672, LHX1, HIVEP3, ZBTB25, OLIG1, SOX7, ZNF320, ZNF668, USF1, ZNF835, SIX6, EVX2, ZNF792, ZBTB8A, ETS2, LMX1A, ZNF844, ZNF823, ZGLP1, ZNF791, SNAI1, ZNF397, IRF7, FOXD1, MYCL, POU2F3, ZNF430, HOXC4, ZNF704, ZNF577, ZBTB7C, ZNF311, ZSCAN21, REPIN1, DMRTB1, ZNF750, FOXI2, ZNF133, ZNF724, ZNF579, HIC2, ZNF600, ZNF850, CREB5, ZNF493, GZF1, SCRT2, PROX1, KLF17, ZNF212, ZNF266, ZNF44, DMRTA1, SGSM2, ZNF317, NFKB1, ZNF646, RBPJ, ZNF208, EOMES, RLF, FOXE3, ZNF763, AHCTF1, MSANTD1, ZNF445, ESR2, NR5A2, RXRG, ZNF385C, ZNF431, ZNF84, ZNF488, ZNF626, ZNF652, ZNF804B, HNF4A, KLF16, ZBTB48, MEF2C, ZFP42, CEBPG, ZNF707, PRDM16, ZNF479, TFAP2D, HOXB7, SOX9, TIGD5, ZNF559, TRAFD1, ZNF700, TFE3, PROX2, ZNF624, CLOCK, MECOM, NEUROD4, ZNF71, ZNF532, FLI1, SNAPC4, SMYD3, RREB1, ZNF615, SP2, HOXA9, HESX1, ZNF860, CEBPB, TEAD3, ZNF706, MLX, HOXD8, ZBTB35, TFDP1, NR1H2, ZNF613, FOXK1, ZNF33A, ZNF771, CEBPZ, ZBTB20, TBXT, TOPORS, ZNF732, PIN1, HIF1A, SCML4, KDM2B, MBD2, ZNF808, YBX2, PAX5, BAZ2B, ZFHX3, ZNF232, AHR, GCM1, CCDC17, GATA5, ZFP1, ZNF513, SOX6, DNTTIP1, ETS1, ZNF132, MNX1, HINFP, CREB3L3, HMG20B, PITX2, HOXB8, NFATC4, TFDP2, TCF7L2, LYL1, ONECUT1, NR2C1, KCMF1, ZNF620, ZSCAN10, EMX1, DNMT1, CAMTA2, ZNF878, KLF10, FBXL19, ZNF625, POGK, EGR1, ZFP69, ZNF471, BCL6, ZNF561, IRX6, BHLHE23, ZNF200, MXD4, HIF3A, ZNF703, ZFP28, ZNF449, RFX1, HOXB5, MLXIP, ZNF671, ZNF341, ZSCAN18, MEOX2, PHOX2B, DZIP1, LTF, SOX12, POU3F3, ARID5B, BARHL2, ZNF804A, ZNF563, ZNF322, ZNF276, PHF21A, ZFP30, ZNF853, ZNF451, ZFP69B, BNC2, ZNF398, NFIL3, ISL2, ZBTB9, DMRTC2, PHF20, ZNF549, ZNF573, ADNP2, IRX1, LIN28B, FOXE1, ZNF641, THAP10, ZNF213, HDX, PURG, ELF2, TSHZ3, ZNF514, PCGF2, FOXD4L5, ZBTB3, HOXC8, TBX1, LHX2, THYN1, SPI1, ZNF407, NPAS3, CXXC1, PRDM1, BCL11A, GTF2IRD1, ZNF385B, ZNF79, VSX1, HOXC9, PLAG1, CREBZF, REST, RAX, EMX2, ZEB1, TIGD1, ZNF540, ZNF571, SRY, NCOA1, OTX2, ZNF793, UNCX, ZNF675, ZNF48, POU5F2, DMRT1, ZNF18, ZBTB33, ONECUT2, ZNF454, CTCFL, ZNF280C, MESP2, ZNF337, ZNF585A, ZNF394, NR2F6, ZNF468, HAND1, HSF1, ZNF257, HOXB9, HOXA6, ZNF560, SMAD1, MSANTD4, MXD3, HES7, MSANTD3, FOXR1, TIGD6, DBX1, ZNF282, HOXD9, IRF5, RORC, HEY1, ZNF81, ZNF254, BRF2, MIXL1, SMAD4, MEF2D, NEUROD6, ZIM2, ZBTB24, PDX1, THRA, CPEB1, ZNF234, GTF2B, LHX4, GATA6, CREBL2, ZXDB, TCF7L1, SOX5, BSX, ZFP64, ARID2, ZNF529, ZNF536, ZNF667, PEG3, NFX1, NCOA2, SOX10, PKNOX1, RFX8, CGGBP1, TFAP4, VENTX, CREM, ZNF705B, CTCF, RXRB, ZBTB6, ZNF543, ZNF253, SIM2, ZNF592, TERF2, KMT2B, KLF6, ZNF439, PAX8, NPAS1, ZNF251, KLF5, NR1H4, TBX6, PITX3, OLIG2, ZIC5, POU3F2, HSFY1, ZNF134, ZFP3, ZNF157, MEIS2, ETV3, ZNF415, STAT5B, ZNF143, TFEC, TFAP2E, SRF, PRDM5, ZNF264, TGIF2LY, ZNF607, ZGPAT, OSR2, NFE2L2, FOXD2, KDM5B, ZNF146, ZBTB49, TLX3, LCORL, ESRRA, ZNF32, KLF15, ZNF57, ZNF506, NR4A2, ZNF605, HLF, SON, ATF2, FOXF2, ZNF765, ZNF568, ZBTB7B, HOXA2, ZNF329, KLF8, AR, ZNF438, ZNF594, IRX4, ZSCAN25, DMTF1, ZNF775, ZNF484, ZNF268, ZBTB39, ZNF679, PRMT3, ZNF354C, GTF2I, SALL3, FOXP2, ZNF300, ZNF674, ZNF16, ZIC4, CDX4, ZNF555, ZNF331, AKAP8, CDC5L, NHLH2, CREB3L2, ZNF621, ZNF557, ZNF37A, NFATC2, ELF4, SETDB2, SKOR1, ZNF76, AIRE, MEF2B, SATB2, HELT, SPIB, CASZ1, ZNF90, ZFY, NHLH1, XBP1, ZNF768, THAP9, ZNF683, EGR2, TCF24, ZNF195, TGIF2LX, HSF5, DLX6, TET1, ZNF69, IKZF3, ZFPM2, ZNF782, ZNF566, ZBED3, GSC, ZNF250, ZNF852, GLIS3, AEBP1, FOXN2, NR2F1, FOXA3, ZEB2, ZNF350, SMAD3, ZNF569, POU5F1B, TEAD2, MAX, RHOXF2, ZNF648, FOXD4L1, ZNF223, DMRTA2, NR5A1, FOXG1, NKRF, FOXR2, ARID3C, ZSCAN9, VDR, SOX1, POU4F1, ZNF746, SP4, BACH1, FOXO3, NR1D2, PATZ1, ZNF318, POU2AF1, THAP12, ETV4, TFAP2C, HOXC5, ZNF580, SP140, TBX3, TPRX1, PURA, L3MBTL4, ZBTB7A, THRB, ARHGAP35, SPEN, ZNF316, ZBED4, DACH1, NR4A1, TFCP2L1, ZNF521, IRX2, DBP, MSC, ZNF696, CEBPE, NPAS4, VSX2, ZNF182, ZNF678, NACC2, BARX2, ZNF117, TAL1, ZNF142, TBX19, INSM2, ATMIN, ZNF92, IRF4, ZNF774, GTF2IRD2B, ZNF230, SNAI3, CENPA, ZNF589, ZBTB18, DMRT2, JDP2, HIVEP1, ZNF441, ZNF419, FOXD4L3, ZNF564, ZNF114, FOXA2, OVOL2, PRDM12, ZNF426, KLF11, MBD4, LIN54, ZSCAN4, ZNF433, ZNF177, ZNF680, ZNF816, TSHZ1, MEIS1, ZNF500, ZNF525, ZNF596, ZNF548, ZNF45, ZFP41, L3MBTL1, FOXA1, PREB, TBX15, ARID3B, NFIA, BCL11B, BCL6B, GABPA, E4F1, MAFF, ZNF507, MEOX1, NR2E1, ZNF225, RAX2, ZNF614, HIVEP2, CBLL2, ZKSCAN2, ZNF572, ZNF319, MZF1, SOX8, ZNF280D, PPARG, HEYL, ZNF436, VEZF1, RBAK, CARF, TTF1, IKZF5, E2F3, FAM170A, ATF6B, ZNF554, TCFL5, EN2, SAFB2, MBNL2, ATF5, GLI4, ZBTB14, GLIS2, MEIS3, ZKSCAN7, HOXB4, HOXB13, ZNF761, RUNX3, ZFP91, OVOL3, ETV7, DACH2, SAFB, HOXA1, POU4F3, INSM1, ZNF420, GATA2, ZNF460, DLX5, TFEB, ZNF283, TET3, SNAPC5, CEBPA, RFX6, KLF12, NFYC, TGIF2, PRDM10, ZNF486, KLF3, ATF4, MSGN1, ARID3A, ADNP, ZNF107, ZNF786, RBSN, ZSCAN16, TERB1, ZNF263, ZBTB17, SIX2, ZNF141, ZNF354B, SP5, MTERF2, HES2, ZNF684, ATOH8, PLAGL1, ZNF544, ZBTB11, ZNF169, ZNF644, ZNF428, ZNF280A, AHRR, ZNF770, MYC, ZNF501, ZNF773, ZNF749, ZUP1, ZNF235, NRF1, ZNF354A, ZNF491, E2F5, ZNF665, ZNF432, MYF6, DPF3, ZBTB12, PAX6, ZNF346, ESRRB, ZNF470, NFXL1, ZNF837, FOXQ1, JUND, GLMP, LHX3, THAP6, TCF15, ZNF469, ZBTB10, HMBOX1, HOXA10, MYBL1, OTX1, ZNF681, MECP2, CSRNP1, TFAP2B, ZNF682, ZNF880, TBPL1, YBX3, ZNF697, LCOR, ZNF2, ZNF28, ZBED1, POU4F2, ZNF335, ZNF214, RBCK1, STAT1, SOX4, SALL2, ZNF705D, ZNF518B, IRF9, EPAS1, ZNF155, POU6F2, ZKSCAN4, TCF4, ZNF417, FOXP3, MTF1, ZNF582, ZNF730, ZNF516, RBPJL, ZNF623, ZNF503, CDX1, FOXS1, DRAP1, HOXD10, HOXB6, ZNF595, ZNF98, ZMAT1, ERF, ZNF729, HNF1B, ESX1, ZNF443, KDM2A, ZNF718, TBX4, ZIC1, ASCL5, ATOH7, ZNF511, ZNF347, ZNF790, MYF5, AKNA, ZNF462, ZNF687, TFDP3, MYPOP, MSX2, ZFAT, ZNF664, PRDM15, SNAI2, ZNF829, ZFP57, GATAD2A, ZNF367, EN1, ZNF512B, PRDM13, ZNF362, ZNF865, KLF13, ZNF197, HMX3, ZNF395, NEUROG2, ZNF112, PGR, IKZF4, POU2F1, HMX2, PA2G4, ZNF358, SP110, GRHL1, THAP11, NFYA, ZNF202, SOX17, DLX1, ZNF26, ZNF180, ELK4, ZKSCAN3, NEUROD2, ZNF440, CRX, FOXC2, TBR1, ZNF616, FOXH1, ZNF385D, SCAND3, BPTF, PAX9, USF3, ZNF154, ZNF121, TCF3, SETBP1, FOXJ2, ZNF764, ZNF43, ZNF526, TGIF1, HES4, ERG, ZNF160, ZBTB40, HOXB3, LHX8, ZNF442, BAZ2A, FOXI1, ZNF8, GPBP1L1, PRR12, BBX, MYBL2, ZNF497, ZNF653, ZNF787, ZNF618, AKAP8L, ELK1, ZNF546, MYB, ZNF217, ZNF492, ZNF598, ZNF287, ZNF512, ZNF10, ZNF416, ZNF83, HSFY2, SNAPC2, TIGD7, POU1F1, ZNF766, SETDB1, ZNF575, ZBTB2, SEBOX, TLX1, ZKSCAN5, IKZF1, TCF23, ZNF692, ATF1, ZNF93, ZNF649, HOXC10, ZFX, ZNF628, ZNF574, GTF2IRD2, HOXA3, ASCL4, ZNF302, MTERF4, ALX1, ZNF552, LBX2, NR2C2, ZNF831, CHCHD3, IRF8, DLX2, SOHLH1, ZNF558, HOXD12, ZNF410, STAT2, ZNF365, ZBTB37, E2F4, RFX2, GLI2, ZNF222, NFE2, ZNF585B, GMEB2, NRL, ZNF717, MTERF3, DMRT3, ZNF485, REXO4, ZNF777, ZNF345, ZNF728, FLYWCH1, ZNF383, ALX3, CREB3, DEAF1, ZNF24, ZNF827, ZSCAN30, IKZF2, ZNF677, ESR1, CSRNP2, TERF1, BHLHA15, LHX6, ZSCAN5B, MKX, ZNF483, RFX4, KLF9, NME2, FEZF2, JUNB, PBX3, FOXL1, ZNF780B, ZNF277, ZNF846, PPARA, NR3C2, ZNF778, PHOX2A, HES3, ZNF429, ZNF224, GLYR1, ZNF7, NOBOX, HOXA5, NR1I3, SP1, FOXN1, ETV2, UBP1, ZNF710, ZNF891, CREB3L4, RUNX2, ZNF324, ZZZ3, ZNF518A, ZNF384, ZFHX4, STAT4, ZBTB46, LIN28A, ZNF789, ZNF821, ZNF814, ZFP14, KIN, NANOGP8, SCX, CEBPD, MNT, JRK, BATF2, SPDEF, ZBTB41, E2F7, ZIM3, ZNF547, ZNF528, KLF7, ZNF181, STAT3, NR2F2, ARNT2, TBX18, PHF1, ZIK1, PRRX1, ZNF22, BHLHE22, SP9, ZC3H8, ZNF184, ZNF708, HES1, ZNF699, MYSM1, ASCL1, PAX3, KLF2, FOXI3, SALL4, ZNF418, ETV1, ZNF304, ZNF487, ZNF841, ZNF830, HOXA13, ARGFX, SREBF2, ZBTB42, NFYB, TBP, NANOG, ZNF716, ZNF256, ELF3, ZNF562, ZIC2, ZFPM1, ZNF688, SOX2, MGA, MYNN, BHLHE41, WIZ, ZNF75A, PAX4, FOXN3, SIX3, ZFHX2, NEUROD1, HES5, ZNF75D, PURB, CIC, FEV, ZNF385A, FIGLA, MBD1, ZNF658, SCMH1, ONECUT3, ZBTB1, SOHLH2, POU3F4, NR1I2, ZNF33B, SHOX2, ZBTB26, ELF1, GFI1B, PAX2, ZBED6, ASH1L, E2F2, ZNF221, ZBTB16, ZNF705A, ZNF695, ZNF205, MXD1, THAP1, CENPB, ZNF714, ZNF490, ZNF474, ZKSCAN8, CC2D1A, ZNF80, YY2, SKIL, ZNF124, CENPS, ASCL3, ZNF275, THAP8, TMF1, SOX21, ZBTB43, HOXD1, HOXB2, GTF3A, MBD3, SOX11, SP7, FOXM1, SPZ1, TBPL2, BHLHE40, CXXC5, SMAD5, MYOG, REL, CHAMP1, CUX1, NFATC3, IRF1, ZNF630, NAIF1, SKI, FEZF1, ZXDC, DOT1L, PAX1, ZNF248, ZNF280B, ZNF660, HES6, DLX4, ZNF35, JAZF1, FOS, MTERF1, NR3C1, MAF, RUNX1, SP100, LMX1B, ZNF473, ZNF805, ZNF776, ZNF496, TBX5, HOXD13, ZNF285, ZNF711, TBX22, ARX, GRHL2, POU5F1, ZNF610, RORA, TP63, HOXA11, ZNF502, VAX2, ZNF343, PRDM2, ZNF780A, ZNF284, RXRA, HSFX2, NFIX, ZNF414, CREB3L1, FOXB1, ZNF77, ZNF74, BNC1, ZNF551, ATF6, RAG1, PTF1A, NFAT5, GSX1, ZNF174, ZNF12, ZNF444, SOX13, ELK3, CENPT, ZNF30, ETV3L, MYCN, ZNF740, ZBTB4, PRDM9, EGR3, ZNF584, PCGF6, ZSCAN22, TBX2, ZNF836, BMAL1, ZNF599, ZFP92, FOXP4, TCF12, SHOX, ELF5, ZNF737, NPAS2, BMAL2, TRPS1, HOXC12, FOXD4, ZNF550, RHOXF1, ST18, HOXA7, IRX5, TSHZ2, ZNF165, BACH2, WT1, SLC2A4RG, ZSCAN20, TLX2, FOXD3, ZNF627, GATA4, TSC22D1, ZNF233, FOXF1, ZNF879, ZNF215, BARX1, SOX18, GSX2, RFX7, GRHL3, ZNF333, TEF, ZSCAN2, GLI1, ZNF541, E2F1, ZNF524, JUN, EHF, JRKL, PKNOX2, RARB, ZNF446, ZNF207, FOXC1, EBF3, SATB1, HAND2, GATAD2B, ZIC3, OTP, ZNF510, HSF2, HSF4, HOXC13, ZNF581, FOXL2, TIGD4, TFCP2, ZFP2, CREB1, ZNF534, RFX3, SRCAP, USF2, ZBED2, KLF1, ZNF226, ZNF606, ZFP62, ZNF366, MBD6, NANOGNB, LEUTX, EGR4, MAFB, ZNF726, GLIS1, HOMEZ, EBF4, HOXD4, TP53, HMX1, GFI1, HNF4G, ZBTB34, HIC1, DMBX1, TCF21, ZNF701, HEY2, ZNF691, FERD3L, ZNF396, PAX7, NFE2L3, ZNF25, SOX30, CXXC4, ANKZF1, ZNF101, RARG, CSRNP3
Column: 13018_2024_5109_MOESM3_ESM.xlsx-Sheet1-TF

Genes (90): FST, DUSP1, EHMT2, SPOCK1, RNF24, ROR2, TNFAIP2, COL6A2, ZNF580, CIC, QSOX1, RGS2, MMP2, NAV2, HACL2, TTYH1, SMARCD2, EGR2, TNXB, GEM, NPEPL1, ROBO3, CCND1, PHLDA1, NPDC1, NR4A2, MELTF, EZR, AKR1A1, ZBTB7B, FOSB, TAF1C, ARL4C, PTGS2, FOS, HR, ID3, GAK, CDT1, RAC3, CTNND2, ARC, CCDC57, IRX5, SLC19A1, EGR1, JUNB, BASP1, PLEKHA4, PRX, GDPD5, SLC4A2, SELE, SIGIRR, SH3BGRL3, GRAP2, CDKN1A, NUMA1, SLC2A10, CDON, TCF7, SCNN1D, KLF2, KIAA0513, FBXL15, LEP, LIMK1, PCOLCE, CST3, SMAD7, MAP3K6, OSBPL7, PRUNE2, IER2, NADK, CRYBG2, SPON1, FANCA, AFF3, ATP13A1, FASN, ID2, OGFR, ZFP36, CLEC11A, ARHGEF18, SEMA4C, CLCNKB, COL6A1, SOX4
Column: 13018_2024_5109_MOESM4_ESM.xlsx-Sheet1-SYMBOL

Paper: PMC11443708 (part 2 of 2)
